Paper: PMC4192367
Gene lists read by software from the paper's tables and supplementary files (Rummagene). Names were converted to human gene symbols, whatever the organism studied; row order is not kept.

Column: pone.0109980.s001.doc-0-Genes
Caption: and 25 µl PCR Master Mix (2×) (Thermo). The primer sequences are listed in **Table S1**  PCR primers for genes. PCR primers for GAPDH, TLR4, MMP-2, MMP-9 and VEGF.(DOC)  Click here for additional data file
Genes (5): GAPDH, MMP2, MMP9, TLR4, VEGFA
